Gene lists read by software from the paper's tables and supplementary files (Rummagene). Names were converted to human gene symbols, whatever the organism studied; row order is not kept.

Genes (6): ATP5PF, F2, F3, F5, F7, F8
Column: pharmaceutics-16-00788.nxml-Table_1-Formulation_Code; pharmaceutics-16-00788.nxml-Table_2-Formulation_Code

Paper: PMC11207763
